Gene lists read by software from the paper's tables and supplementary files (Rummagene). Names were converted to human gene symbols, whatever the organism studied; row order is not kept.

Genes (26): TMEM230, RAB39B, GCH1, PINK1, CHCHD2, GIGYF2, ATP13A2, PARK7, VPS35, RIC3, UCHL1, SPG11, GBA1, LRRK2, PODXL, HTRA2, PLA2G6, PRKN, DNAJC13, FBXO7, SNCA, EIF4G1, SYNJ1, PTRHD1, VPS13C, DNAJC6
Column: MDC3-10-664-s001.docx-0-Gene
Caption: suite or using Dragen (Illumina). Mutations in known PD and related parkinsonism genes (Table **S1**)  Table S1. List of Parkinson's disease‐associated genes excluded from our cohort of patients Table S2. Characteristics of the study population according to the different exome enrichment kits used  Click here for additional data file

Paper: PMC10105108
